Paper: PMC4093560
Gene lists read by software from the paper's tables and supplementary files (Rummagene). Names were converted to human gene symbols, whatever the organism studied; row order is not kept.

Column: ajas-27-7-951-6.nxml--Dry_matter_DM
Genes (6): NRG1 CP SGCA DMPK ELANE CFTR
